Paper: PMC12737470
Gene lists read by software from the paper's tables and supplementary files (Rummagene). Names were converted to human gene symbols, whatever the organism studied; row order is not kept.

Column: vetsci-12-01184.nxml-Table_1-Gene_Symbol
Genes (29): ANKRD11, BAHCC1, C17orf78, CACNA1F, CAMSAP1, CCDC88C, COL6A1, CRAMP1, EHBP1L1, GSE1, HDGF, HIC1, HTATSF1, MAD1L1, MAPK7, MYCT1, PLEC, PPARGC1B, PRR11, RAI1, SART1, SCAF1, SOD3, SYNPO, TNRC18, TRAPPC12, ZC3H18, ZNF579, ZNF865

Column: vetsci-12-01184.nxml-Table_2-Gene_Symbol
Genes (30): BCL2A1, BLTP1, CCNT2, CHMP5, CHORDC1, CLIC2, CNOT7, COPB2, COX7C, CYTIP, DDX3X, HSPE1, IFI44L, IFIT5, IL33, JCHAIN, PSMA1, RESF1, RICTOR, RPL26, RPS27, SERINC1, SLC38A2, SNRPE, STT3B, TMED2, TMEM33, TRPM7, USP34, ZFYVE16

Column: vetsci-12-01184.nxml-Table_5-Gene_Symbol
Genes (18): ASB3, CDC16, CDC27, FBXO30, KLHL20, LNPEP, LTN1, PIK3R4, PJA2, PSMB1, PSMB4, PSMC2, PSMD12, PSMD8, PSME4, PSMF1, RLIM, TLR4
